Paper: PMC10147827 (part 1 of 2)
Source: Rummagene, which extracts columns of genes from supplementary tables. Genes are given as human symbols even where the study used another organism, and not in the table's order.

Column: mmc2.xlsx-Table_s1-Table_s1-_differentially_expressed_genes_between_unsorted_bi-GLCs_and_ESCs; mmc2.xlsx-Table_s1-Unnamed_2
Caption: downregulation of 554 genes in unsorted biGLCs compared with undifferentiated cells (Figure S1C and **Table S1**)  Table S1. Differentially expressed genes between unsorted bi-GLCs and ESCs
Genes (1671): SGPP2, EPHB3, KBTBD8, LIX1, GABRP, CCR1, TFPI, FZD7, CFAP119, DHCR24, UBE2O, RBM12, MMP28, PSG1, STAT6, GPRC5A, FTCD, POLA1, CDH11, TNRC18, GABRQ, PLAC8, GUCY1B1, TRIM54, ALDH3B2, H2AZ1, TANC1, EFNA1, DUSP10, BRCA2, SELENOP, G3BP1, FREM2, AHR, PDGFRB, MT-ND2, FOXG1, BARX2, ZNF503, SERPINB7, TACSTD2, GNS, APOLD1, TANC2, RTN3, DNAJC15, PFAS, TCF21, LAMB1, PCDHA3, NAALADL2, CLCF1, CACHD1, LRRK2, AHNAK, PLPP4, CORO6, SYNE1, MYLK3, ERP27, MMP1, MDFI, DLX2, OS9, SPINK5, TBC1D3C, OSR1, KRT8, ALOX5, TRMT9B, CCDC92, NDC1, CIMAP1B, GIPR, BNIPL, HEY1, CDK12, FAAH, PLG, SLC40A1, CTF1, METRNL, CPO, A1CF, CATSPERG, FIBIN, PRDM16, BUB1, CPSF2, ANKEF1, SOWAHA, TRIM24, USP9X, DIRAS2, TICRR, SLC8A1, TACC1, TMEM229A, SULT1E1, ADAM19, CEBPD, ANXA9, ADAMTSL2, TBX4, MAMLD1, AKAP8L, EHMT1, PSG4, CHST10, FMOD, TTLL12, CDX2, BMP4, ERG, P4HA2, VGLL1, TBX2, CYP26C1, HOXB3, MYH6, GEMIN5, ARAP1, PGM5, SDC4, NME4, FGF10, ZNF267, CDC42BPG, CAMK2D, CLK3, CHL1, DNAAF2, ADCY1, SYNPR, BRINP1, BTBD19, ZNF146, SP8, NUP88, HGD, GPR157, VAX1, ATP8B1, LYL1, TET2, HK2, SLC16A14, C1orf94, ABCA4, GPR176, TPBG, PLA2G2A, TOM1L2, SMYD2, PPP1R9B, ATF6B, ETS2, PLXNA2, COLEC12, TMEM132C, CDX1, BFSP1, DPP7, PIDD1, XPO7, MYO1E, DUSP16, ARHGAP18, EPAS1, YJU2B, DLX1, ZNF467, CEP290, IMPA2, S100A14, HSD17B2, SHOX2, ADAMTS12, HOXB2, FBLN2, KDM6B, MBNL3, MESP1, XRCC5, HNRNPD, ANKS6, EYA1, DUOX2, TMEM132E, AOX1, STRA6, PPARG, SPATA31C2, HS3ST5, MICALL2, SQLE, AIF1L, TMPRSS4, LRRN4, MTMR12, HYI, HOXB6, AREG, ARHGAP10, DHX15, GNG4, ACADL, FMO1, SIPA1L1, APLN, KLHDC3, FAM124A, STAT2, GPR85, COL4A5, PSG7, ADCY6, TTLL3, HOXA13, IDH1, TEX10, CASP4, GALNT17, SEMA3B, ITPRIPL1, ZMYM4, BGN, AGTPBP1, CEBPA, HOXC8, MXRA5, IL7R, EHF, FAM228B, DSCAML1, RNF149, CASP7, DLK1, RIN2, HS3ST2, TNFRSF9, RGS20, MLLT6, DACH1, CPA4, TCIRG1, CCR3, B4GALT1, HIP1R, MFSD2A, PAPPA, TLE4, MTREX, CDKN1A, PSD4, WNT5B, PSG5, SCD, NTRK2, CEMIP2, HPDL, NPTX1, SLC16A1, MAGI1, MAP3K7CL, ASCL4, HDAC10, UBE2S, MTTP, HOXC6, FREM1, TNFSF4, HTR1A, PAX8, XDH, GRHL1, NDRG1, MFGE8, CPNE8, CD93, WNT7B, SERPINA1, LHX4, TNFSF8, IGF1, LRAT, EDN1, PDK3, ADRA1B, NBPF14, RRAS2, TRPV6, GRIN3B, NTN4, SLC39A5, CHST4, NBPF8, XTBD1, LIN7B, OVGP1, ADAM12, ID4, KCNJ13, TBXT, CASP9, LRRC1, TRPV2, EFEMP2, GPM6B, HOXB9, HAND1, ENC1, LRIG1, ADGRG1, CREG2, CAPRIN2, AKIRIN1, NBPF15, ACSM1, ITGA2, MDGA1, TEX14, BMP3, TYK2, CFAP184, TSHZ1, TNFRSF10B, STAC2, UBA7, RPS6KA3, LGI1, GPR27, PCDHGB4, SYNE3, KMT5A, LETMD1, PLCE1, HES2, METTL24, RBP2, RMI1, TPP1, PXDC1, ST8SIA3, UBE4B, CAMK1G, FKBP5, EXOC3L2, PDE8A, TBX18, FGL1, MYH10, ZNF281, PCDH18, FBXW11, MNMIP1, FRS3, ELF5, MOCS1, ANGPT2, RNASET2, SP6, EYA4, PRUNE2, CD70, GHR, SMYD1, COL3A1, IGLON5, CYTH2, CXorf49B, PPP1R14C, TGFB3, CSF1R, HSD11B2, ADD2, ICE1, AMIGO2, GRB10, PLA2G4F, RAI1, RIMBP2, USP37, ERVV-2, DLX3, CCND2, ZSCAN18, TTC9, ADAM28, KLB, DACT3, SPOCD1, FOSB, HS6ST2, PRKDC, ARID5B, KCTD12, ACSF2, SPEF2, WHAMM, KIF26B, VKORC1L1, TRIM55, ABHD17B, BTG2, IL11, GLRX, IPO11, GDNF, HES4, PCDH9, TERF2IP, LIPC, SAMD11, NDNF, ARHGEF38, TMC4, VRTN, CYP1B1, MAGI2, FOXC1, CCNG2, ZIC1, NBPF9, TLE7, NKAIN4, SUV39H2, APOB, F2R, ANAPC1, RNF215, CSF3R, SEC31B, SPON1, STIM1, CPN1, TOX3, HLA-F, FBN1, MEOX1, FDFT1, RGS13, SYT6, HOXB7, LIPG, DDHD2, FGFR3, CCDC80, SETD7, SLIT2, H4C12, ARHGAP24, MRC2, CERCAM, EPN3, MORC2, YWHAG, SERPINB2, APLNR, CPSF3, KRT19, MORN3, FAM111B, PRKCE, ADAMTS1, ARHGAP26, CHD8, RASSF9, MGME1, GADD45A, POLR3A, S100A9, CNOT1, PMP22, CRHBP, CDH17, MEPCE, NGF, MED13L, PSG3, MYOF, MEIS2, JCAD, CYP2B6, CAMKV, ZBED1, IGF2, TMEM132D, HNF1A, PRSS12, SCG3, SLC2A14, ZP3, TLR4, NR2F1, GOLGA8B, CSGALNACT1, USP7, GPC4, CHEK1, PRPF38A, COMMD3, SGIP1, TK2, CSMD3, PSAPL1, CRIP2, RHOC, PDZD7, TEK, TBX3, SH3BP5, MT-ND4, SH3RF2, LIFR, ZFHX3, TOP2B, YPEL2, HOPX, CBLL1, FOXD3, XRN2, GAD1, MCM6, ART4, ANP32B, CTHRC1, ADAMTS9, GBP4, ATP12A, KRT16, EFNB2, PYGO1, SRSF2, CDK2AP1, CNTFR, ALPK2, LRATD2, NOTUM, RYR3, TBC1D3D, SP4, KRT7, PIK3C2G, HSFX1, CD82, MT2A, CCDC183, C4A, ITGA5, FAM149A, TP53INP1, MMRN1, TM4SF1, USP30, GBP1, FKBP7, ZAP70, CYYR1, ICMT, PRSS23, PKP2, PNISR, B3GALT5, APOL6, CD24, SORCS2, ID2, DEPP1, FHIP2B, PRDM4, SPOCK3, IDE, TTC3, CDKN2B, POLR1A, AFP, C1QTNF6, TOX, PGF, PWWP3B, ABCA1, NR3C1, ANOS1, SEPTIN10, CLDN4, DLX4, DLL1, CLEC18B, CGNL1, PBX1, ZSWIM4, TBC1D3F, ICAM1, PODN, ABHD12B, MXI1, MAP7, ISM2, SMPDL3B, H3-3A, DNAH1, CDH6, TRIM38, USP44, SLC22A7, RBMS3, ARMH4, SULF1, ZNF687, NOL4L, NUP153, FGA, PRKCH, AQP1, TTR, PGBD5, BIN1, PRSS22, POLH, FYB1, RHOBTB3, ZNF662, OAZ2, PRDM1, SDSL, DIDO1, PTPRM, TDO2, GPRC5C, DQX1, ITGA8, MCM2, ADAMTS18, AUTS2, SIX3, ZDHHC22, PRRG2, TMEM204, PRICKLE1, IL1R1, INMT, ALX4, BEX2, ROR1, PLEKHG5, LGALS2, TMUB2, ID3, CTCFL, CSE1L, THBS1, HSD3B1, SLC30A4, SLIT3, LIMD1, SNRPN, LHX2, ERVV-1, FEM1B, TBC1D9, HCN4, CEACAM1, FAM131B, CLEC1B, RUNX2, ACSBG1, FOXB1, FBXO28, ZBTB44, PLXNA3, GSTK1, NBPF20, HP1BP3, GHRHR, ATP6V0D2, FAXDC2, LNPEP, TCP11L2, BMP1, HR, RPL22L1, THBD, SAMD5, SRSF3, ATP13A4, APOC3, ARSI, GRHL3, TMEM40, AIPL1, VGLL2, DESI2, TCEA3, RIPK4, DOCK3, RALGDS, SLAIN1, RBM24, RARB, POU3F4, EFHD1, SYT7, MMP9, GATA3, GREB1L, DRD3, SERTAD2, CRISPLD2, VSIR, COXFA4L3, ACKR2, ATP8A2, C13orf42, KIF26A, TNFRSF13C, CLDN10, ZBTB24, NCBP1, DPF3, NLN, MEGF6, CAMTA2, IARS1, ARHGEF17, ATOSB, TINAGL1, DSC3, SLC16A4, PLCXD1, IL36RN, OTOGL, GASK1B, DTWD2, EVX1, KLF5, TRH, STX3, OBI1, DOK4, UBASH3B, SYTL1, FBXL2, CRTC2, CDK5RAP3, ITIH2, FAM114A1, CTSB, ERVMER34-1, C2orf72, MUC16, NKX2-5, R3HDM1, ITPKB, CCBE1, PLSCR5, CHRD, MYO6, LRRC3B, CTPS2, MCHR1, CYP26B1, TNPO3, CECR2, CCL26, INHA, TINCR, RIMKLA, COL4A6, HMX1, PRSS53, DPYSL3, GALNT11, KLF6, EIF4EBP2, PSME4, PDPN, TBC1D3L, TGFB2, COL19A1, HTRA3, IL6ST, ADGRG6, MEST, CNTNAP1, CRABP2, ISLR, GAS7, ZNF516, TMEM131L, PAX7, CAPS, CPE, PLEKHG1, F2RL1, TSPEAR, PTGR3, G3BP2, SACK1D, LARP7, RAB27B, ERVW-1, CAPRIN1, TP63, NBPF26, TRIM17, TNFAIP3, SLC39A2, BAMBI, IGFBP3, DLX5, TIMP3, TBX1, R3HDM2, AKR1C2, ARHGAP6, DNAJC1, PTCHD4, RRAGB, TRNP1, NTF3, ZNF703, DMD, MSC, NHEJ1, NR2F2, FSTL3, CAVIN2, CALB1, NLRP1, AQP3, BEND3, PRTG, USO1, ERBB2, THAP11, CASP3, KRT81, SPACA6, CUBN, EIF2AK4, RBBP8NL, DNAH6, CAPS2, LPCAT2, ARHGDIB, SPART, TDRKH, PBK, LOXL2, LTBP2, SFSWAP, RAX, SPNS2, WASHC1, DUT, RSPO2, SMARCC1, DAB2, EPS8L3, SLC39A14, RNASEH2B, VSTM2L, SYNC, ATP10B, ALPG, DOK6, SLC1A3, SLC7A2, KLKB1, RIF1, ELF3, YTHDF3, FGB, LCAT, TRIM14, NFE2L1, EGFR, SOX7, LMO1, LDHA, WNT11, ERCC2, NSD1, HIC1, WNT10A, ODAPH, IGSF5, GPC3, FEZ1, PSG6, URB2, CLDN18, MAP3K8, LAPTM5, INF2, ZNF488, ZFYVE9, FEZF2, PDZD8, EID1, RUFY3, JUNB, ADAMTS8, LPAR1, KEAP1, SMCO3, HES5, TFAP2A, PRR12, CYSLTR2, NPIPA9, MYOZ3, NID2, NECTIN4, FRMD4B, PPP1R3E, HCAR2, EXPH5, SPRY2, KRT80, ACP3, ZFHX2, FAM89A, PLK3, HEXA, NRG1, PRKCQ, CTSE, RASGRF1, TMTC2, BCL3, LURAP1L, BMP5, SIK1, SVEP1, COLEC10, NCAPG2, LARS1, TP53, CYP2C8, H4C11, ABCA12, FBLN7, SELENOK, CD63, PCDHB14, GPRASP2, SELE, EFEMP1, NABP1, PCDHB15, LAMC3, OAF, TBC1D3G, HAVCR1, PCDHB4, ELF4, TIAM1, SEPTIN3, WNT3A, HOXB8, UGT2B11, FAM107A, MGP, F5, DKK1, GADD45B, CAMK2A, EMX2, AP1S1, SEMA5A, SPSB3, PCDHGA5, QSER1, HDHD3, GDPD2, MORC4, MCU, SBSPON, ITPRID2, RHOU, RASGEF1B, SERPIND1, USP10, PAX3, PDX1, ADCY7, NFAM1, PDGFC, PDE11A, PSG8, PTPN3, SMAD6, DUSP4, FILIP1L, CSAD, TMC6, PCDHB12, RTP1, COL1A1, EPS8, KCTD13, GPR155, ZFHX4, TNNI1, GPR78, GNPTG, XCR1, RAVER1, STOM, ENDOD1, SOX5, MEP1A, REN, PSG2, KANK4, IDO1, AMER2, PTBP1, POSTN, EXOC2, GUCY1A1, TCTN2, SSBP2, TMX1, SOAT2, REV3L, SLCO2B1, ANKRD13D, SCUBE1, MDK, KRT23, KCNV1, SUSD6, ATP2B4, SCHIP1, VASH2, PTH1R, TBC1D3I, AGBL1, NPR3, C16orf89, KRT17, PRR14L, CLSTN2, PAQR5, PCYT1B, CGA, CRH, CEACAM19, SKIDA1, DMRT3, CREB3L1, FASN, RNASE1, PDE4D, IFI27, PARP6, COL1A2, TMEM119, TPD52L1, ATP1A4, CLEC18A, GPRC5B, CTSL, KCNK5, PCDH1, SOX9, ZNF436, ADGRD1, DLX6, MYRF, CLIP4, ANXA8L1, DCDC2, ST3GAL5, KIFC3, RDM1, PEAR1, RUNX1, TCAF2, EGFLAM, ST6GAL1, CD274, SLC16A6, AHSG, STC1, MMP23B, BNC2, DAPP1, GRK5, CNOT10, FOXO1, TDP1, RBMXL1, DNMBP, ECM1, BST2, AZIN1, PDCD1LG2, PIK3IP1, FRMD6, KANK1, CCR7, PTPRE, AKR1B15, GDF6, ISM1, RRP1B, RGL1, MECOM, IPO5, SIX1, CD1D, PRLR, HGF, ENOX1, SORD, STOX2, CSMD2, KBTBD7, MELTF, HAND2, HSPB7, SIX6, SMTNL2, F2RL2, H2BC9, LMO2, PRR9, PKDCC, ACACA, WLS, MCM5, CA2, HSBP1L1, DYNC1I1, SOSTDC1, COL4A1, ATP2B1, INPP4B, ERVFRD-1, COL6A6, POU3F2, AMN, SOX6, AGT, SLC12A4, DCUN1D5, UNC5CL, RBM14, ZBED2, DHCR7, TARS1, CENPV, SHLD2, S100P, IGSF21, RNF43, OPA1, PPFIBP1, BTG3, GMPS, HES1, ACADVL, VWF, HTR3A, EFR3A, MEIS1, KRT14, HS3ST1, SPIB, ZFP2, KCNN2, SLC30A3, FANK1, OPCML, SLC25A15, VTCN1, HAAO, LRP1B, SEH1L, MUC15, OLFML1, CCSER1, LCK, PPP2R3C, PROS1, TUFT1, IGFBP7, THSD1, PPP1R15A, RELN, NRXN3, KCNN4, PLEKHN1, ST3GAL1, GAS1, TANGO6, PECAM1, OLFM1, BAHD1, CPED1, PON2, SREBF2, TMEM158, RILPL1, PI15, SYNPO2L, SOX2, CXCL14, CCL2, KCNJ2, C1orf105, FOXRED2, GATA5, MGLL, KIZ, KREMEN1, LRRK1, SIL1, KIFAP3, MGAT3, GLI2, CLIC5, ALDH1A1, ITGB3, THBS3, ACTA2, TMEM50B, CRELD1, NKAIN1, PPP2R1B, RFLNB, TCIM, APOA4, GDPD3, ARHGAP15, SCN7A, JAG1, TECRL, MTMR2, CDK13, ZMAT3, TBC1D3H, ALMS1, PLCH2, CDH10, ARHGAP29, SYTL5, TMPRSS13, LMX1B, SGCG, COL16A1, TFAP2B, ITGA11, KIAA1217, BIRC7, FGG, PHLPP1, MAPK6, SGK2, MTOR, DLC1, COPZ2, CLCN5, DNAI1, SAXO4, COL2A1, FOSL2, PAMR1, PRRX1, SYTL4, S1PR3, DAB1, AGPAT5, ADGRA2, AMD1, FLRT2, CYP1A1, SRPX2, SNAI2, UBAP1L, DIO2, PLA2G3, BMP10, RASL11B, MC1R, EML2, LUM, SCG2, ISL1, GALC, GXYLT2, NEDD9, CRTAC1, LRRC32, CCN4, SCUBE3, UBALD2, TENT5A, SLC6A4, COL27A1, PRRC2A, VAMP1, ABCG2, MSX1, CHRDL1, EDEM1, ALDH3B1, CDH20, SCD5, STRC, IQCN, SLC2A3, SPATA18, RABGAP1L, WNT8B, ZNF93, SLC6A16, MAML3, TBX20, IGF2BP1, CLEC18C, CUEDC1, HOXB1, MYO7A, ALDH1A2, COL5A1, CITED2, PAX2, FOXF1, SLC7A4, PDK4, SYNPO, TSPAN1, MAN1A1, CPN2, ZBTB16, MPPED2, NBEA, C4B, LYPD6B, FBRS, NNMT, GCM1, DSP, NBPF10, FBN2, ECPAS, BDKRB2, HSFX2, ACAT2, TBC1D16, LEFTY1, RIPOR1, MAB21L2, NEK5, MEF2C, HPSE2, HPX, RGS4, HMGCS2, NECTIN3, SH3TC1, F3, RNF152, FKBP9, PCDH17, RIT1, SEZ6L, RNASEK, ITPK1, PCDHB13, PLEKHH3, SMIM29, TMOD1, GSTO1, METTL21A, MICAL2, WIPF1, MTMR11, SAT1, ZC3H8, CLEC19A, RHOB, HPGD, AZIN2, MAN2A2, TERF1, IKZF2, WNT9B, HOXA10, GPC5, ENPEP, DUSP1, ASXL2, CFAP45, PALMD, PLVAP, THNSL2, TF, RSPO3, GOLGA3, KRT18, GLIS3, EXD3, TSPAN15, TNFSF15, ZNF215, HOXA11, ZNF750, RELL1, LTBR, FGFBP3, FABP1, ACVRL1, STRBP, XAGE2, ADAMTS6, NPY, DUOXA2, HOXB4, LOX, EYA2, MDN1, HAPLN1, HAPLN3, PLAGL1, ITGB6, NFASC, BACE1, RCSD1, SIDT2, MXRA8, HMGCR, BMP6, BMPER, MBNL2, MIDEAS, ASXL3, ARSA, CCDC57, ANKRD1, SUN2, ACSL5, F2, WSCD1, UBE2D2, DCN, LHX8, CD248, CRISP3, KCND2, NKX2-6, TBC1D3K, CIMAP3, NIPAL4, ADAMTSL4, TBC1D3E, PGM2L1, FAP, PPIC, PFDN5, MAF, MUC19, ANXA8, GOLGA8A, TRADD, GALNT6, TMEM106A, TCF7L1, INSYN2B, LITAF, MVP, UNC5C, TGFBI, ZNF101, GRID2, ATP10A, ABRAXAS1, MLPH, AFAP1L2, DRAM1, RUSC2, SMYD5, TFAP2C, TMEM154, BAHCC1, POLR1B, NEURL1, SPSB1, FCRL5, FLRT3, TGM1, ALB, SLC2A4RG, PCDHB8, C11orf96, CDC42EP3, MINAR1, ITGA1, KISS1, EXO1, GNG11, MGAT4C, CXorf49, CSRNP1, SH2D4A, DAZAP2, SEMA3C, LEF1, RASGRF2, TMED4, CFLAR, ARFGEF3, CNMD, SPTLC3, GDF7, MASP1, GATA2, UPK2, PAK1, PROM2, TGM2, FAM110B, KALRN, SLN, SHISA3, LRP2, MCOLN3, HOXB5, NPNT, KYNU, HECA, TNS3, PRDM6, SMAGP, WNT6, MEGF10, SLC16A3, PHC2, CRIM1, COL4A2, RHBDF1, VARS1, PNMA3, HIP1, COLEC11, SOWAHB, VTN, TMEM54, MMP14, BLACAT1, ATP6V1C2, BOC, WHRN, ALAD, C8orf88, TTLL4, ZNF551, DNMT3B, SLC7A7, GSTA1, PPP3CC, SQOR, DAXX, CASQ2, TBX19, PTGS2, ZNF134, SYN3, SPARC, DMRTA2, EMP1, SALL2, HTR1E, DCP1A, IL17RE, BBS2, P3H3, NOL11, SMAD9, ZFP36, ARHGEF3, BCLAF1, DNAH10, GAS6, ATP7B, AMHR2, UNC5D, SIGLEC6, A2M, CADM1, TAS2R20, EVA1A, MYO3B, IFI16, OXGR1, GLI4, RHOJ, ELOVL5, TNFRSF19, LYST, LRRTM3, MSX2, TNMD, SUPT16H, ODF2, ZNF804A, OXER1, NRP1, SMG5, DIS3L, LGR4, GGT5, SAMD14, TBC1D3, NPIPA7, MAN2B2, ADAM9, CYP2U1, KIF13A, SLITRK6, PCDHGA6, PRDM14, ANGPTL4, UGP2, ERRFI1, IER5L, APOA1, MAPK8IP3, ASGR2, IDUA, NAF1, GSN, WSB1, LGR5, SLCO2A1, CDK2, ADGRF4, IER5, LRRC8B, RFX6, RBP4, ADAR, MKRN3, HEATR1, P2RY6, TPCN1, MIOS, SPINK1, FN1, MAN1A2, NID1, DPH2, SEPHS1, SPRYD7, NRBP2, IGDCC3, ALOX5AP, TRIM71, PRRT4, NUP205, TMEM25, STAP2, RDH10, CYP24A1, LRRC10B, COL6A3

Column: mmc2.xlsx-Table_s1-Unnamed_1
Caption: downregulation of 554 genes in unsorted biGLCs compared with undifferentiated cells (Figure S1C and **Table S1**)  Table S1. Differentially expressed genes between unsorted bi-GLCs and ESCs
Genes (1672): CEBPD, RBBP8NL, BOC, CSE1L, WNT11, ANXA8L1, MGLL, AUTS2, LIFR, FBLN2, SCUBE1, CREB3L1, TNFRSF10B, HOXB6, SAMD11, STAC2, HOXC6, SAMD14, DTWD2, LTBP2, CAMK1G, HTR1E, ODAPH, NRG1, IDO1, ZP3, F2, GPC5, SERPINA1, MMRN1, TGM1, SUSD6, MAN2B2, TRIM54, SMAD9, PRDM6, SPSB3, MINAR1, CLEC1B, KLF5, USO1, PPP2R1B, PDGFRB, DOK6, IER5L, UNC5CL, SERPIND1, TBC1D3G, SMAGP, PRRT4, MFSD2A, NR2F2, FAP, LHX4, PLPP4, RUSC2, BMP3, AGBL1, DLX1, DAZAP2, GUCY1B1, DUSP1, SPEF2, RRP1B, RGS4, NDRG1, DCDC2, ANKEF1, PCDH9, BCL3, ZFYVE9, PRKCE, EXD3, XCR1, CIMAP1B, ATP8A2, GATA5, DRD3, PSG4, ZBED1, MIOS, HMX1, ISLR, ADAR, RBP2, RDM1, FMO1, TERF1, ACTA2, SOSTDC1, LAPTM5, RNF43, HOXB5, TGFB3, CCN4, CGA, MXI1, PCDH17, HDHD3, SYN3, RTN3, CECR2, SPSB1, PRR14L, ZMYM4, CAPRIN1, MLPH, LARP7, HPGD, TSPAN1, IDH1, BAHCC1, TOM1L2, RCSD1, JAG1, GRHL3, CYSLTR2, CTHRC1, OPCML, KCTD13, HOXB4, GPR157, NEURL1, ROR1, HSFX2, KIZ, INMT, TPD52L1, IGSF5, STRC, ALOX5AP, ERBB2, NBEA, COL1A2, RBM24, AFAP1L2, GLI4, PRR12, SLC16A3, RASGRF2, ZC3H8, PHC2, PRSS23, RASGEF1B, SPOCD1, SLC16A14, STRBP, POLR1B, URB2, ZMAT3, CYP1A1, APOC3, ZIC1, KCNJ2, ERVV-1, KDM6B, ELF3, HGF, CCL26, RDH10, TMEM132E, ART4, SGK2, ATP2B4, KCND2, FGFBP3, PALS2, TBC1D3I, VGLL1, ITGA11, SLC16A6, S1PR3, PDE4D, SIK1, GBP1, ZNF488, PPP1R3E, SORD, EYA4, TMEM154, ALAD, SYNE3, RHOBTB3, PPP2R3C, FBXW11, TANC2, SLC1A3, CLEC18A, VSTM2L, TMED4, DAPP1, MUC16, BNIPL, SOX7, IGSF21, PRDM4, DIO2, CLIC5, TK2, KRT14, DNAH10, NPNT, CDH17, ANAPC1, SYT6, MBNL2, ZNF703, SCG3, SMIM29, PCDHB13, PTPRE, UGT2B11, SEPTIN3, SH2D4A, ATP12A, WSB1, POSTN, RHOB, ANKRD1, LAMC3, CDH11, BIN1, CATSPERG, PRRX1, KANK4, NME4, PCYT1B, BEND3, SLC7A7, RUNX2, TNFSF15, HSD3B1, SYNPO, DAB2, CADM1, MAP7, SLC6A16, RAX, ADGRA2, TMEM229A, ARHGAP18, LEF1, ALOX5, RPS6KA3, FZD7, PIDD1, MBNL3, ARHGDIB, BTBD19, FKBP9, MGME1, ADCY1, TBC1D3D, BTG2, SLC22A7, SPINK5, ASXL3, CDK13, ANXA9, AGPAT5, LRATD2, DNAAF2, SLITRK6, SELENOP, PLCXD1, H2AZ1, RBM12, EPS8L3, PAK1, BMP6, TBC1D3L, TGFB2, XAGE2, CFAP45, CAMTA2, CCDC57, PLEKHN1, LRRTM3, CIMAP3, ZBED2, HCAR2, GRID2, TBC1D3K, STRA6, MASP1, GSN, MGAT4C, TLR4, CLCF1, STAP2, SPART, CLEC18B, SALL2, ITGB6, MYOZ3, AQP1, PTGR3, WHAMM, SKIDA1, APOA4, IGF2, ANOS1, FAM124A, CEP290, NFAM1, CAVIN2, SLC12A4, FBRS, KRT7, GAS1, ADAM19, NGF, BFSP1, MAP3K8, GSTO1, FCRL5, TOX, TEK, HSD11B2, CGNL1, FLRT3, FAAH, PRPF38A, SYNPR, MCM2, IQCN, SERPINB2, LTBR, RNF149, KALRN, ANKS6, C11orf96, ALDH1A1, IL7R, PPP1R15A, ADAMTSL2, C1orf94, SLIT2, PLEKHH3, HSFX1, FREM2, CDC42EP3, INPP4B, COL4A5, FRMD6, ATP2B1, HSD17B2, ATP6V1C2, TRIM38, SLC2A3, CDX2, EFR3A, MSC, COL2A1, ARHGEF38, SLC39A5, GPR85, CPA4, ATP6V0D2, LRIG1, TRMT9B, RNASET2, ST6GAL1, RSPO2, GREB1L, HAND1, BGN, TNFRSF13C, PSG8, SULT1E1, EYA1, KIF26A, CYTH2, ICE1, CASP7, ALMS1, RBM14, CTPS2, NBPF14, DPP7, CAMK2A, DNAH6, F2RL1, NBPF20, ATOSB, ICAM1, ACAT2, CSMD3, CCSER1, ITGA2, EDEM1, MYO1E, MYLK3, AMIGO2, TBX3, CASP9, LGALS2, PLSCR5, FBLN7, GEMIN5, ZNF134, NLN, PSAPL1, TBC1D3H, AMD1, TTLL4, ERVMER34-1, BEX2, EPS8, TINCR, TLE7, TMEM204, TCTN2, COLEC10, CLEC18C, NFASC, TARS1, PDZD7, C4A, WHRN, CAMKV, NSD1, SRPX2, ZNF467, FKBP5, SH3BP5, SEMA3B, NR3C1, FOSL2, CDKN1A, TRIM71, XRCC5, OVGP1, TFAP2B, SUV39H2, BIRC7, OXGR1, ALPG, PAPPA, PRKCQ, PLEKHG1, PTH1R, PAX7, DUOX2, MC1R, MNMIP1, COL6A6, HNF1A, CRTC2, GPR176, AKR1C2, ARSI, OXER1, ADAMTS9, GOLGA8B, FILIP1L, HOXB8, SPACA6, GALNT17, ERVFRD-1, SMYD5, UBASH3B, FABP1, PKDCC, NTN4, RAB27B, TCIRG1, CYP26C1, SDSL, CITED2, CASQ2, NOTUM, STIM1, SGIP1, IPO5, LMX1B, ZNF750, HIP1R, LHX2, PRDM14, H4C12, PAX8, UBE4B, FBXL2, SHISA3, VWF, SPRYD7, SPIB, STAT2, CASP3, HPSE2, ASGR2, INHA, NOL11, ATF6B, F5, GUCY1A1, KYNU, NECTIN3, PRR9, PDK4, SUPT16H, TMX1, APOB, CXorf49, HES2, ST3GAL5, PLAC8, EFNA1, HDAC10, TSPEAR, BMP5, PODN, METRNL, EGFLAM, BTG3, ACACA, IKZF2, VASH2, NOL4L, HOXA13, FAM149A, EXOC2, MORC4, COLEC11, DSP, PGF, VKORC1L1, SRSF2, RELL1, ACSL5, CYP2C8, AOX1, EIF2AK4, SCUBE3, AZIN1, ASCL4, PXDC1, PSG2, LIPG, CSMD2, GADD45B, ZFHX2, PGBD5, CDKN2B, POU3F2, PCDHGA5, SQLE, SHOX2, ENPEP, HOXC8, CREG2, CSAD, RSPO3, IGFBP3, NPTX1, BACE1, GAS7, SPOCK3, SLN, P3H3, FEZF2, CORO6, CENPV, HAPLN3, DUT, MAN1A2, RALGDS, OS9, CXorf49B, SCHIP1, F2R, OAZ2, MORC2, SACK1D, CCDC183, NNMT, ERVW-1, CTSE, ACVRL1, FBXO28, HSPB7, THAP11, PFAS, APOA1, VAMP1, RELN, NAF1, TBX4, LMO1, KIF26B, PRSS53, P4HA2, HOXB7, CLDN18, DPYSL3, EVA1A, EPAS1, TERF2IP, ABCA12, NBPF9, GPM6B, RBP4, SIPA1L1, TMPRSS4, ZSCAN18, PDE11A, SYTL5, ARHGEF3, ABHD17B, ABCA1, C1QTNF6, RAI1, NUP205, ARAP1, NPIPA9, STOX2, TBX1, CHL1, HES1, ID3, LRP2, GHR, LIN7B, TMTC2, TBC1D9, CHST4, CD24, PRTG, GALNT6, CDC42BPG, ITGA5, FYB1, ARHGAP26, CCDC80, RUFY3, CAPRIN2, PTCHD4, HLA-F, KLKB1, DNAJC15, CTCFL, TFAP2A, A1CF, CHRDL1, BCLAF1, NEK5, CRHBP, DQX1, CASP4, RPL22L1, TCF21, PRSS22, PCDH1, ARHGAP6, FGA, AMN, RFX6, LIX1, DUSP16, HEXA, NTF3, MYH10, BRCA2, UBAP1L, S100A14, SULF1, CHST10, RNASEK, BNC2, IDUA, ZNF281, RRAS2, DLX3, ADAMTS18, AHNAK, FGL1, PRICKLE1, EHMT1, NRP1, PDCD1LG2, GLIS3, LRAT, TMEM119, AIPL1, VTCN1, RHOU, CSF1R, TIMP3, ZNF516, DIDO1, JCAD, VAX1, BARX2, CDH20, AHSG, DLX5, COL4A6, SUN2, SEMA3C, SCD, WNT3A, NAALADL2, TCP11L2, CEACAM19, MORN3, ISM2, KRT16, LARS1, GPRC5C, DACH1, DMRT3, COL27A1, PAMR1, SAMD5, CYP2U1, SRSF3, CD93, GRB10, SMYD1, STX3, CLEC19A, KCNJ13, NR2F1, F2RL2, ZBTB24, PGM2L1, USP7, SP8, VTN, PRKCH, RIF1, HOXB9, PLXNA3, COL19A1, KRT8, CDX1, WLS, WNT10A, MXRA5, GLI2, PCDHB4, USP10, CLDN4, CNMD, MAPK8IP3, PLEKHG5, MUC19, LUM, TMEM25, LRP1B, INF2, PLVAP, EID1, ABHD12B, HTRA3, ID4, TMEM132C, EXPH5, S100A9, RASSF9, BMP1, EIF4EBP2, GDF6, IFI16, UBE2S, TACSTD2, TNFAIP3, TP53INP1, TCIM, TTR, R3HDM1, ZBTB16, GMPS, PLG, DLC1, SHLD2, ZNF101, CXCL14, ANP32B, PBK, KRT19, MSX2, MYO7A, MSX1, ATP8B1, GPC3, LURAP1L, CYP1B1, TMPRSS13, LRRN4, POLR1A, TMUB2, MTMR11, IPO11, MICAL2, SLC39A14, MEOX1, NCAPG2, EFEMP1, SYNE1, VARS1, SPINK1, ZNF662, PRSS12, IARS1, ARSA, DESI2, CRISP3, SEPTIN10, RNASE1, GPR78, HNRNPD, CLIP4, NDNF, GRIN3B, CTF1, SPTLC3, DHX15, SLC16A1, PDGFC, TMC6, XTBD1, TCAF2, EDN1, PSG3, IGF1, OBI1, ALB, SEZ6L, TENT5A, SGCG, TBC1D3, SOX2, YJU2B, SNRPN, ADCY7, TDP1, CPE, FBN1, ELF5, TMC4, KBTBD7, MMP23B, COPZ2, ZAP70, GAS6, ERRFI1, TRPV6, GRK5, TBX18, TNFRSF19, MEST, TDO2, EFNB2, TCEA3, NBPF10, SPARC, CD82, CYYR1, JUNB, ZFP36, CTSL, MEGF10, ANGPTL4, LOXL2, CPSF2, GCM1, KIF13A, TNNI1, BMP10, ATP7B, HYI, COL3A1, IDE, DMRTA2, HS3ST1, SVEP1, SIDT2, TPP1, EVX1, LITAF, ZNF436, ADAMTS6, IL11, PCDHA3, ADD2, QSER1, TP63, OSR1, MAP3K7CL, PTPN3, SMYD2, KISS1, SELENOK, AP1S1, PRDM1, SIX6, PALMD, RHOJ, RIT1, ZNF267, PSME4, EHF, BDKRB2, ADGRG1, MYH6, SP4, MCHR1, LDHA, FGB, CLDN10, THSD1, ECPAS, ASXL2, CACHD1, HCN4, ABCA4, CYP2B6, TBX20, ERVV-2, UNC5D, IGLON5, ACKR2, ZNF146, AKAP8L, TRH, AZIN2, PLCE1, RIN2, A2M, KRT23, LMO2, EXO1, LYST, CHEK1, ENC1, CALB1, EPN3, TSPAN15, DSCAML1, PSG5, C16orf89, DAXX, DHCR7, TBC1D16, LRRK1, RIPOR1, SERPINB7, THBD, PDZD8, ACP3, TBC1D3F, KLB, BLACAT1, MDGA1, DDHD2, RFLNB, PTPRM, SLC30A3, VRTN, KIFAP3, FLRT2, TBX19, GASK1B, TFAP2C, ACADL, MEF2C, DSC3, MECOM, ALPK2, IMPA2, MVP, FOXO1, ADGRF4, MAPK6, PKP2, CDH6, LGI1, TRIM24, METTL24, APLN, TNFRSF9, ZNF804A, OPA1, CNOT1, ICMT, KCNN2, TMEM54, CDK5RAP3, CHRD, SOX6, GABRP, MMP1, CDK2AP1, PAQR5, RASGRF1, LGR5, TMOD1, PPP1R14C, MAB21L2, REN, RGL1, TNFSF8, ITPKB, DNMBP, CCNG2, MESP1, LEFTY1, TBC1D3E, YWHAG, CHD8, FKBP7, FOXF1, FSTL3, IL6ST, IGF2BP1, PRKDC, HGD, SLC6A4, SIGLEC6, S100P, PECAM1, MRC2, MICALL2, BAHD1, COL5A1, SLC40A1, LYL1, GOLGA3, VGLL2, DUSP4, LRRK2, LRRC32, ELF4, GPR27, TRADD, SLC2A4RG, MEIS2, CPO, DPH2, COXFA4L3, ARHGAP29, AREG, SOAT2, GDNF, DLK1, WNT5B, ABRAXAS1, HPDL, PLA2G2A, SEC31B, GGT5, LPCAT2, RILPL1, ZNF93, MTMR12, ISL1, TMEM158, MYOF, PLCH2, SAXO4, WNT8B, ADAM28, POLH, ARHGAP10, POLA1, MOCS1, NID1, HAPLN1, TICRR, TRIM55, LRRC8B, ADAM9, KLF6, KIFC3, KCNK5, SDC4, MUC15, TFPI, LGR4, CFAP119, SH3TC1, METTL21A, PNMA3, EFEMP2, TANGO6, GNS, ITGA1, DOCK3, DNAH1, LHX8, ERP27, MAN2A2, FGFR3, MPPED2, ERCC2, TNMD, HOXA11, NHEJ1, TTC3, SSBP2, CUBN, SLCO2B1, C4B, SPON1, PPARG, NID2, ALDH3B2, WNT6, TRPV2, NKAIN4, SMPDL3B, TOP2B, MYO6, GSTA1, SYTL4, EPHB3, TACC1, GLRX, DKK1, NPIPA7, ALDH1A2, LOC122319436, PPP1R9B, DLL1, FBN2, FEZ1, LAMB1, IGDCC3, C1orf105, CLK3, ZDHHC22, UPK2, HES5, BST2, CD248, OAF, HR, GALNT11, NDC1, PGM5, NABP1, CDH10, OLFML1, AIF1L, FAM111B, KRT17, DLX6, MIDEAS, PMP22, SPRY2, GALC, AKIRIN1, IL17RE, PCDH18, ATP13A4, CFLAR, TF, FRS3, TANC1, ZFP2, MYO3B, YTHDF3, MTOR, MTTP, SIX3, RARB, DOK4, GPR155, PLAGL1, THBS1, CCR7, IGFBP7, SCD5, WNT9B, KBTBD8, ZNF215, GBP4, PPFIBP1, SERTAD2, TBX2, TM4SF1, TLE4, RNASEH2B, SP6, SMG5, ZFHX4, LETMD1, CRTAC1, MMP14, KANK1, ARID5B, DYNC1I1, FOXB1, PIK3IP1, PTBP1, TBC1D3C, TRIM17, HTR3A, ID2, LOX, IL1R1, THBS3, SOWAHB, HIC1, CTSB, MDFI, POLR3A, PLXNA2, GOLGA8A, TMEM40, USP9X, TEX14, TMEM132D, CAPS, TNS3, SQOR, ITPK1, SIX1, EMX2, DACT3, TMEM50B, GDPD2, HIP1, PCDHGB4, PROS1, SLC2A14, CCR3, LNPEP, FAM114A1, SMTNL2, ABCG2, SPATA18, COL4A1, NPY, HPX, SH3RF2, CNTFR, CEACAM1, SYNC, ENDOD1, ZNF551, SMARCC1, NRXN3, KLHDC3, PLA2G3, RIPK4, DIRAS2, MCM6, PNISR, CRIM1, TPBG, CEMIP2, CPED1, RABGAP1L, XDH, PYGO1, RAVER1, MMP28, BMPER, GNPTG, MAN1A1, P2RY6, ECM1, GDF7, ATP10B, NIPAL4, R3HDM2, SMCO3, WNT7B, RRAGB, RUNX1, CCND2, INSYN2B, COL6A3, MDK, HS6ST2, AMHR2, ARHGAP24, XRN2, ENOX1, TAS2R20, NUP88, CDK2, CDK12, PSG6, RTP1, EML2, ANXA8, SPNS2, G3BP1, PAX3, ALX4, CUEDC1, CA2, NRBP2, KRT81, HAVCR1, MAGI2, FDFT1, CRISPLD2, TTC9, NEDD9, COL4A2, EGFR, TMEM106A, MCU, PI15, CRELD1, FOXRED2, COL16A1, TDRKH, PCDHGA6, GIPR, AGT, NKAIN1, HTR1A, FAM228B, HS3ST5, EYA2, FAM110B, RHOC, TINAGL1, RNF215, OLFM1, DEPP1, MAMLD1, FREM1, APOLD1, ITPRIPL1, ANKRD13D, PLK3, HEY1, PDE8A, ITPRID2, ADAMTS8, DNAJC1, MYRF, KCNV1, ACSF2, TNPO3, PRRG2, APLNR, CSGALNACT1, YPEL2, FANK1, MCM5, SIL1, IL36RN, AQP3, ACADVL, TOX3, FOXG1, DCP1A, MDN1, DMD, FN1, TGFBI, RBMXL1, RNF152, B3GALT5, C2orf72, ZFHX3, NBPF26, CPNE8, WSCD1, RMI1, EXOC3L2, CAMK2D, KREMEN1, FGG, MAML3, ZSWIM4, BBS2, CD63, HOPX, HOXA10, SLC39A2, FAM131B, FRMD4B, MXRA8, TCF7L1, C8orf88, NFE2L1, GAD1, ITGB3, PHLPP1, ATP10A, LOC102724428, MEIS1, TUFT1, SLAIN1, DUOXA2, USP37, ERG, GNG11, TNRC18, MMP9, MTMR2, SLC25A15, RYR3, CLCN5, HSBP1L1, ADAMTS1, MTREX, GNG4, CNOT10, MFGE8, PRUNE2, SLC8A1, LPAR1, KCTD12, PDX1, SETD7, SYTL1, ZNF503, SCG2, PFDN5, CEBPA, DRAM1, PSG1, HOXB3, SOX5, BUB1, FMOD, AFP, ODF2, PSG7, CCL2, MCOLN3, NLRP1, PDPN, TPCN1, NPR3, RGS20, CBLL1, HK2, HOXB1, SLC30A4, DPF3, IER5, GSTK1, FAM107A, PCDHB12, TTLL3, EFHD1, PTGS2, SMAD6, BRINP1, TSHZ1, PCDHB14, MED13L, DCN, MT2A, SLC16A4, VSIR, FASN, TMEM131L, ADGRG6, FGF10, MAGI1, GRHL1, STOM, MGP, XPO7, LRRC10B, SCN7A, NTRK2, ETS2, GABRQ, TRIM14, PROM2, RHBDF1, TNFSF4, MAF, SEPHS1, MGAT3, SGPP2, ADCY6, SOX9, PSD4, LRRC3B, PEAR1, LCK, ISM1, HOXB2, PDK3, KCNN4, ACSBG1, THNSL2, AKR1B15, AGTPBP1, UBE2O, CSRNP1, PCDHB15, LCAT, ARHGEF17, DNMT3B, TEX10, GADD45A, LRRC1, DHCR24, CYP26B1, LIMD1, PON2, UBA7, CERCAM, NECTIN4, G3BP2, TET2, COL1A1, CRH, LIPC, GPRC5A, EMP1, ADAMTS12, REV3L, GHRHR, ADGRD1, COMMD3, SOWAHA, CAPS2, SLCO2A1, PBX1, ADAM12, FAXDC2, CLSTN2, ST8SIA3, KRT18, GXYLT2, HEATR1, WASHC1, HES4, CCR1, SELE, DNAI1, B4GALT1, GPRC5B, CRABP2, MEPCE, STAT6, FTCD, UBE2D2, SREBF2, USP44, ITIH2, CCDC92, ANGPT2, DUSP10, HECA, KRT80, TGM2, CRIP2, FEM1B, CPN1, SFSWAP, NUP153, GPC4, GPRASP2, CSF3R, NKX2-6, CNTNAP1, PWWP3B, ADAMTSL4, UGP2, SORCS2, ST3GAL1, PPP3CC, PARP6, TP53, ARFGEF3, HS3ST2, SEH1L, ADRA1B, FIBIN, PRDM16, SEMA5A, PAX2, RGS13, HAND2, ARHGAP15, DLX4, NBPF15, PRRC2A, UBALD2, RIMKLA, MEGF6, USP30, RASL11B, TIAM1, NKX2-5, WIPF1, SYNPO2L, POU3F4, PIK3C2G, APOL6, SLC7A2, H2BC9, MEP1A, PLA2G4F, SAT1, DAB1, KIAA1217, H4C11, CPSF3, TTLL12, KMT5A, GDPD3, HP1BP3, ALDH3B1, AHR, STC1, TRNP1, ZBTB44, MELTF, ITGA8, PCDHB8, FAM89A, CD1D, SBSPON, SYT7, FOXC1, FOSB, MKRN3, PPIC, FHIP2B, BAMBI, TYK2, HMGCS2, GATA3, SNAI2, H3-3A, OTOGL, NCBP1, UNC5C, KEAP1, F3, CFAP184, RIMBP2, TBXT, CD274, RBMS3, SPATA31C2, PRLR, HAAO, MLLT6, DCUN1D5, HMGCR, AMER2, FOXD3, DIS3L, GATA2, CYP24A1, ACSM1, DLX2, SLIT3, C13orf42, TECRL, LYPD6B, ELOVL5, ZNF687, COLEC12, BMP4, CCBE1, SLC7A4, ATP1A4, ARMH4, CPN2, IFI27, CD70, NBPF8
